Paper: PMC10229608
Gene lists read by software from the paper's tables and supplementary files (Rummagene). Names were converted to human gene symbols, whatever the organism studied; row order is not kept.

Column: 41467_2023_38703_MOESM12_ESM.xlsx-Supplementary_Figure_3b-Molecule
Genes (12): CD8A, FASLG, SELPLG, PECAM1, IL10, SELL, LAMP1, IL17A, CD99, CD44, IL2, IL5
